Paper: PMC8606574
Gene lists read by software from the paper's tables and supplementary files (Rummagene). Names were converted to human gene symbols, whatever the organism studied; row order is not kept.

Column: 41392_2021_Article_817.nxml--Specific_markers
Genes (7): DLL3, ERBB2, FOLH1, BSG, GPC3, XAF1, MLANA
